Paper: PMC10919539
Gene lists read by software from the paper's tables and supplementary files (Rummagene). Names were converted to human gene symbols, whatever the organism studied; row order is not kept.

Column: medi-103-e37314-s001.xlsx-pyroptosis-id
Genes (337): ABL1, ACE2, ADORA1, ADORA2A, ADORA2B, ADORA3, AGER, AIM2, AKT1, ALK, ANO6, ANXA1, ANXA2, APAF1, APIP, APOE, APOL1, ASIC1, ATF6, ATG3, ATG7, BAK1, BAX, BCL2, BECN1, BHLHE40, BHLHE41, BIRC2, BIRC3, BNIP3, BRCC3, BRD4, BSG, BST2, BTK, CAMP, CAPN1, CARD8, CASP1, CASP3, CASP4, CASP5, CASP6, CASP8, CASP9, CD14, CD274, CDC37, CDK9, CEBPB, CEP55, CGAS, CHI3L1, CHMP1A, CHMP2A, CHMP2B, CHMP3, CHMP4A, CHMP4B, CHMP4C, CHMP6, CHMP7, CHRFAM7A, CLEC5A, CPTP, CRTAC1, CSNK1A1, CTSG, CTSV, CXCL8, CYCS, DDX3X, DHX9, DNMT1, DNMT3A, DNMT3B, DPEP1, DPP8, DPP9, DRD2, DUOX1, E2F4, EED, EEF2K, EGFR, ELANE, ELAVL1, EPHA2, ERP44, EZH2, FADD, FGF21, FMR1, FNDC4, FNDC5, FOXO3, FOXP3, FPR2, GBP1, GBP5, GJA1, GLMN, GPER1, GSDMA, GSDMB, GSDMC, GSDMD, GSDME, GSK3B, GSTO1, GZMA, GZMB, H2AB1, H2AC14, H2AC18, H2AC19, H2AC20, H2AC4, H2AC6, H2AC7, H2AC8, H2AJ, H2AX, H2AZ1, H2AZ2, H2BC1, H2BC10, H2BC11, H2BC12, H2BC13, H2BC14, H2BC15, H2BC17, H2BC21, H2BC26, H2BC3, H2BC4, H2BC5, H2BC6, H2BC7, H2BC8, H2BC9, H3-3A, H3-3B, H3C1, H3C10, H3C11, H3C12, H3C13, H3C14, H3C15, H3C2, H3C3, H3C4, H3C6, H3C7, H3C8, H4C1, H4C11, H4C12, H4C13, H4C14, H4C15, H4C2, H4C3, H4C4, H4C5, H4C6, H4C8, H4C9, HDAC6, HMGB1, HSP90AA1, HSP90AB1, HTRA1, HUWE1, ICAM1, IFI16, IFIH1, IKBKE, IKZF1, IL13, IL13RA2, IL18, IL18BP, IL1A, IL1B, IL1RN, IL27, IL32, IL36B, IL36G, IRAK3, IRF1, IRF2, IRF3, IRGM, JUN, KIF23, LOC102724334, LRPPRC, LY96, LYST, MALT1, MAP3K7, MAPK14, MDM2, MEFV, MELK, METTL14, METTL3, MKI67, MLKL, MMP1, MPEG1, MRE11, MST1, MUC20, MYD88, NAIP, NCR1, NDUFA13, NEDD4, NEK7, NFE2L2, NFKB1, NFS1, NINJ1, NLRC4, NLRP1, NLRP13, NLRP3, NLRP6, NLRP7, NLRP9, NLRX1, NOS1, NOS2, NR1H2, ORMDL3, OSM, P2RX7, PAK2, PANX1, PARP1, PCSK9, PDCD6IP, PECAM1, PGF, PIF1, PKM, PKN2, POLA1, POLA2, POP1, PPARG, PRDM1, PRF1, PRIM1, PRIM2, PRKN, PRMT5, PRTN3, PTEN, PTGS2, PTPN11, PYCARD, PYDC2, RAB5A, RBBP4, RBBP7, RIPK1, RIPK3, RNF103-CHMP3, SCAF11, SDHB, SEC22B, SERPINB1, SESN2, SETD7, SEZ6L2, SIGLEC14, SIRT1, SLC16A4, SLC30A7, SMIM1, SNIP1, SQSTM1, STAT3, STING1, STK4, STXBP2, STXBP3, SUGT1, SUZ12, TCEA3, TET2, TFAM, TFAP2A, TLR2, TLR3, TLR8, TLR9, TNF, TNFSF13B, TP53, TP63, TRAF6, TREM1, TREM2, TRIM21, TRIM24, TRIM31, TRPM2, TSLP, TUBB6, TXNIP, UBE2D2, UBE2D3, UBR2, UCP1, USF2, USP24, USP47, USP8, UTS2, VCAM1, VDR, VIM, VPS28, VPS4B, VTN, YWHAE, YWHAZ, ZBP1, ZDHHC1, ZNF532

Column: medi-103-e37314-s001.xlsx-parthanatos-id
Genes (23): ADPRS, AIFM1, AIMP2, CAST, CUL4A, DCAF10, DDB1, DIABLO, ESR1, ESR2, FEN1, GPX4, MAPK8, MCL1, NAMPT, OTUD1, PARP1, PTEN, RAB33A, RIPK1, RNF146, SQSTM1, TOMM20

Column: medi-103-e37314-s001.xlsx-necrosis-id
Genes (458): ACAN, ACE, ACE2, ACP5, ACTA1, ACTA2, ADA2, ADAM10, ADAM17, ADAMTS2, ADAMTSL2, ADAR, ADIPOQ, AFP, AGER, AKT1, ALB, ALOX5, ANGPT1, ANXA5, APOA1, APOB, APOE, APOH, APOL1, ARSB, B2M, BAG4, BAK1, BAX, BCL2, BCL2L1, BGLAP, BGN, BID, BIRC2, BIRC3, BIRC5, BMP2, BMP6, BMP7, BPI, BRAF, C1QTNF1, C1QTNF2, C1QTNF3, C1QTNF4, C1QTNF5, C1QTNF6, C1QTNF7, C1QTNF8, C1QTNF9, C1QTNF9B, C4A, CALCA, CASP1, CASP10, CASP2, CASP3, CASP4, CASP5, CASP7, CASP8, CASP9, CAT, CBS, CCL11, CCL2, CCL20, CCL3, CCL4, CCL5, CCR1, CCR6, CD14, CD27, CD36, CD4, CD40, CD40LG, CD70, CD8A, CDH23, CDKN2A, CDKN3, CFLAR, CHUK, COL1A1, COL1A2, COL2A1, COL3A1, COL5A1, COL5A2, COMP, CPT2, CREB1, CREBBP, CRP, CSF1, CSF2, CSF3, CST3, CTC1, CTLA4, CTNNB1, CTSK, CXCL10, CXCL8, CXCR3, CYCS, CYLD, DKC1, DNM1L, DSPP, DVL3, EDA, EDA2R, EDAR, EDN1, EGF, EGFR, EGR1, ELANE, ELN, ELP1, ENG, EP300, EPO, ERAP1, ESR1, EXT1, F10, F2, F3, F5, FABP1, FADD, FAS, FASLG, FBN1, FBN2, FCGR2A, FCGR3A, FGF2, FGFR1, FLNA, FLNC, FN1, FOS, FOXE3, GAPDH, GATA4, GBA1, GHRL, GNPTAB, GPT, GSDME, GZMB, HAVCR1, HBB, HEY2, HGF, HIF1A, HLA-A, HLA-B, HLA-C, HLA-DQB1, HLA-DRB1, HMGB1, HMOX1, HP, HSP90AA1, HSPA1A, IBSP, ICAM1, IFNA1, IFNA2, IFNB1, IFNG, IFNGR1, IGF1, IGFBP3, IKBKB, IKBKG, IKZF1, IL10, IL11, IL12A, IL12B, IL13, IL15, IL17A, IL18, IL18R1, IL1A, IL1B, IL1R1, IL1RAPL2, IL1RN, IL2, IL23R, IL2RA, IL2RB, IL3, IL32, IL33, IL4, IL4I1, IL5, IL6, IL6R, IL6ST, IL7, INS, INSR, IRAK1, IRF1, IRF3, IRS1, ITGAM, ITGB2, ITGB3, JAG1, JAK2, JUN, KITLG, KRAS, KRT18, LBP, LCN2, LEP, LIF, LITAF, LOX, LPL, LTA, LTB, LTBR, MAP3K1, MAP3K14, MAP3K5, MAP3K7, MAPK1, MAPK14, MAPK3, MAPK8, MAPKAPK2, MAT2A, MATN3, MB, MBL2, MECOM, MED12, MEFV, MET, MFAP5, MIF, MLKL, MMP1, MMP12, MMP13, MMP14, MMP2, MMP3, MMP8, MMP9, MPO, MT-ATP6, MT-CO1, MT-ND6, MTHFR, MYC, MYD88, MYH11, MYLK, NAGLU, NDE1, NEK9, NFE2L2, NFKB1, NFKBIA, NGFR, NHP2, NLRP3, NOD2, NOP10, NOS2, NOS3, NOTCH1, NPM1, NPPA, NR3C1, NTRK1, NUP62, OGA, OLR1, OPTN, OTULIN, PARN, PARP1, PECAM1, PIK3C2A, PIK3CA, PIK3CG, PLA2G4A, PLOD1, POLG, POLG2, POMC, PPARA, PPARG, PRF1, PRKG1, PRKN, PRL, PROC, PROS1, PSMD2, PSTPIP1, PTGS1, PTGS2, PTH, PTPN11, PTPRC, PTX3, RANBP2, RB1, RELA, RELT, REN, RETN, RIGI, RIPK1, RIPK3, ROBO4, RTEL1, RUNX2, RYR1, SAMHD1, SCARB2, SELE, SELL, SELP, SERPINA1, SERPINC1, SERPINE1, SGCA, SH2D1A, SIL1, SLC17A5, SLC22A12, SLC25A19, SLC2A1, SLC2A10, SMAD2, SMAD3, SMAD4, SMAD6, SMPD1, SOD1, SOD2, SP1, SPP1, SRC, SRFBP1, STAC3, STAT1, STAT3, STAT4, STEAP4, STING1, TANK, TERT, TGFA, TGFB1, TGFB2, TGFB3, TGFBR1, TGFBR2, THBD, THBS1, THSD4, TICAM1, TIMP1, TIMP3, TINF2, TIPE1, TIPE2, TIPE3, TLR2, TLR3, TLR4, TLR9, TNF, TNFAIP1, TNFAIP2, TNFAIP3, TNFAIP6, TNFAIP8, TNFRSF10A, TNFRSF10B, TNFRSF10C, TNFRSF10D, TNFRSF11A, TNFRSF11B, TNFRSF12A, TNFRSF13B, TNFRSF13C, TNFRSF14, TNFRSF17, TNFRSF18, TNFRSF19, TNFRSF1A, TNFRSF1B, TNFRSF21, TNFRSF25, TNFRSF4, TNFRSF6B, TNFRSF8, TNFRSF9, TNFSF10, TNFSF11, TNFSF12, TNFSF12-TNFSF13, TNFSF13, TNFSF13B, TNFSF14, TNFSF15, TNFSF18, TNFSF4, TNFSF8, TNFSF9, TONSL, TP53, TRADD, TRAF1, TRAF2, TRAF3, TRAF4, TRAF5, TRAF6, TRAP1, TREX1, TRPS1, TRPV4, TYK2, TYMS, UBC, UMOD, USB1, VCAM1, VDR, VEGFA, VWF, WNT5A, WRAP53, XIAP, ZFP36

Column: medi-103-e37314-s001.xlsx-necrosis_like_morphology-id
Genes (73): ABL1, AIFM1, AKT1, ANXA5, ATG3, ATG4B, AURKA, BAX, BCL2, BCL2L1, BECN1, BNIP3, CAPN1, CASP1, CASP2, CASP3, CASP8, CASP9, CAT, CYCS, DIABLO, ENDOG, ENO1, FAS, FASLG, FGF14, FOXP3, GAPDH, GP6, GSS, HIF1A, HMGB1, HSPA5, HTRA2, IAPP, IFNG, IL2RA, KRT20, KRT5, LETM1, MAP1LC3A, MBL2, MYC, MYO10, NFKB1, NLRP3, NRIP1, PAFAH1B1, PARP1, PDLIM1, PEPD, PGR, PLA2G7, PRKAA1, RAC1, RIPK1, RPAIN, SLC2A1, SP1, TKT, TNFRSF10A, TNFRSF10B, TNFRSF12A, TNFRSF1A, TNFRSF6B, TNFSF10, TNFSF12, TNFSF15, TP53, TYMS, USF3, VIM, XBP1

Column: medi-103-e37314-s001.xlsx-necroptosis-id
Genes (489): ACHE, ACTB, ACTC1, ACVR1B, ADAMTSL4, AFG3L2, AFP, AGFG1, AGO2, AHR, AHSG, AIFM1, AIFM2, AIM2, ANXA1, AP2B1, AP2S1, APC, ARHGEF2, ASIC1, ATAD3A, ATF4, ATG5, ATP2A1, AURKA, AURKC, AVEN, AXL, BAG2, BANF1, BAP1, BAX, BBC3, BCL2, BCL2L1, BCLAF1, BDNF, BECN1, BID, BIRC2, BIRC3, BMI1, BNIP3, BRAF, BRD4, BUB1B, C20orf204, C5, C6, C7, C9, CAD, CADM1, CALM1, CALM2, CALM3, CALU, CAPZA1, CASP1, CASP10, CASP2, CASP6, CASP8, CBL, CCL2, CCNT1, CCT3, CCT5, CCT6A, CCT8, CD274, CD40LG, CD74, CDC37, CDC7, CDK9, CDKN2A, CEP170, CERK, CFLAR, CHL1, CHMP1A, CHMP4B, CHUK, CLEC7A, CLINT1, CLTC, CNBP, COPA, COPB2, COPS2, COXFA4, CPSF3, CPSF6, CTSB, CTSD, CTSH, CTSL, CTSS, CUL4A, CXCL1, CXCL5, CYLD, CYP3A4, DAPK1, DDX17, DDX3X, DDX5, DIABLO, DIRAS3, DNAJA1, DNAJA2, DNM1L, DPEP1, DRD2, DSTYK, DYNLL1, EEF1A1, EEF2, EGFR, EGR1, EIF2A, EIF2AK3, EIF4B, EIF4EBP1, ELAVL1, EMD, EPAS1, ESR2, EZH2, FADD, FAP, FAS, FASLG, FASN, FIP1L1, FKBP1A, FLII, FLNC, FLOT1, FLOT2, FLT3, FMR1, FNDC4, FNDC5, FPR1, FUS, G6PD, GBE1, GJA1, GJB1, GNLY, GOSR1, GPX4, GSDMD, GSK3A, GSK3B, GSN, H1-5, HGF, HIF1A, HMGB1, HMOX1, HNRNPA1, HNRNPA2B1, HNRNPF, HNRNPH1, HNRNPH3, HNRNPL, HNRNPM, HNRNPU, HOOK1, HPRT1, HSP90AA1, HSP90AB1, HSPA1A, HSPA1B, HSPA4, HSPA5, HSPA8, HSPA9, HSPD1, HTRA2, ID1, IDH1, IDH2, IDO1, IFNB1, IFNG, IGF2BP1, IGF2BP3, IKBKB, IKBKE, IKBKG, IL1A, IL24, IL37, IL4, IPMK, IQSEC1, IRAK1, IRF3, ITPK1, IVNS1ABP, JAK1, KHDRBS1, KIAA1191, KIF11, KL, KLF6, KLHDC10, KRT1, KRT10, KRT14, KRT16, KRT18, KRT19, KRT2, KRT5, KRT6A, KRT7, KRT8, KRT86, KRT9, LAMP2, LARP1, LEF1, LGALS1, LGALS3, LITAF, LRP1, LRRFIP2, LTBP1, MAP1B, MAP1LC3A, MAP3K7, MAPK1, MAPK14, MAPK3, MAPK8, MAPKAPK2, MEFV, MERTK, METTL3, MIB2, MIF, MKRN1, MLKL, MMP13, MPP1, MPRIP, MRPS12, MTOR, MVP, MYC, MYH14, MYH9, MYL6, MYO1C, MYO5A, MYO6, NAT2, NFAT5, NFE2L2, NFKB1, NFKBIA, NFS1, NGFR, NLRP3, NOD2, NOX4, NPM1, NQO1, NRIP1, NSUN2, NUCLEOLIN, NUP214, OGT, OPTN, OTULIN, PABPC1, PABPN1, PADI4, PAK1, PANX1, PARK7, PARP1, PAWR, PCBP1, PCM1, PDCD6IP, PDIA4, PDLIM7, PELI1, PFKL, PGAM5, PGLYRP1, PIKFYVE, PINK1, PITPNA, PKM, PKP2, PLEC, PLK1, PNKD, PPM1B, PPP1CB, PPP1R3G, PRDX1, PRKAA1, PRKAA2, PRKN, PRPF8, PRPS1, PRSS1, PSMA3, PSMC4, PTEN, PTGES3, PTPN6, PYCARD, PYGM, RALBP1, RANBP2, RARG, RB1, RBCK1, RBMX, RCN1, RELA, RIGI, RIOK1, RIPK1, RIPK2, RIPK3, RNF31, RNGTT, RPL10A, RPL11, RPL12, RPL13, RPL13A, RPL15, RPL22, RPL23A, RPL26, RPL27, RPL3, RPL35, RPL4, RPL5, RPL7, RPL7A, RPL9, RPLP2, RPS10, RPS12, RPS13, RPS14, RPS16, RPS17, RPS19, RPS20, RPS23, RPS24, RPS26, RPS27, RPS29, RPS3, RPS6, S100A10, S100A4, S100A6, SERTAD1, SF1, SFPQ, SFTPA1, SGK1, SHARPIN, SIRT2, SIRT3, SIRT5, SIRT6, SKP2, SLC16A1, SLC25A1, SLC25A10, SLC25A13, SLC25A37, SLC25A5, SLC25A6, SLC30A9, SLC39A7, SMN1, SMN2, SNCA, SNRPE, SOAT1, SOX17, SP1, SPATA2, SQSTM1, SRC, SRSF1, SSBP1, STAT3, STING1, STK38, STUB1, SVIL, SYNCRIP, TAB1, TAB2, TAB3, TANK, TARDBP, TBK1, TCOF1, TCP1, TET2, TGFBR1, TICAM1, TIMM50, TLR3, TLR4, TNF, TNFAIP3, TNFRSF10A, TNFRSF10B, TNFRSF1A, TNFRSF1B, TNFRSF21, TNFRSF25, TNFRSF8, TNFSF10, TNFSF12, TNIP1, TNIP2, TNIP3, TNNT2, TP53, TP53I3, TP63, TPM1, TPM2, TPM3, TRADD, TRAF2, TRAF3, TRAF5, TRAF6, TRIM24, TRIM28, TRPC6, TRPM7, TSC2, TUBA1B, TUBA1C, TUBA4A, TUBB4A, TUBB4B, TUBB6, TUFM, TXN, TYRO3, UBC, UBE2D3, UBE2L3, UBR2, UCHL1, UGDH, UHRF1, ULK1, USP22, UVRAG, VCP, VDAC2, VIL1, VIM, XBP1, XIAP, XRCC1, XRCC5, XRCC6, XRN2, YWHAE, YWHAG, ZBP1, ZNF7

Column: medi-103-e37314-s001.xlsx-lysosome_dependent_cell_death-id
Genes (192): ABL1, ABL2, ACP2, AGFG1, AHR, AKT1, ANXA2, APOD, AQP2, ARL8B, ARSA, ATG13, ATG4A, ATG5, ATM, ATP13A2, BACE2, BCL2L11, BECN1, C9orf72, CACYBP, CALCOCO2, CAPN1, CBL, CBLB, CBLL1, CD1D, CD274, CD36, CD86, CDK4, CDK6, CFLAR, CHEK1, CLCN7, CLDN5, CSNK1A1, CSNK1E, CTNND1, CTSB, CTSD, CTSK, CTSL, CTSV, CUL1, DACT1, DAPK1, DDR1, EGF, EGFR, EI24, FLT1, FOXO3, FYCO1, GAA, GABARAP, GABARAPL1, GABARAPL2, GABRA1, GBA1, GDF15, GPSM1, GSK3B, HCK, HDAC6, HGS, HIF1A, HMGB1, HSPA5, HSPA8, IAPP, ICAM1, IFNAR1, IFNGR1, IGF1R, IKBKB, IL1B, IL1R1, IL6, IL6ST, ILKAP, IRAK1, IRF3, ITGA5, JAK2, KCNB1, KDM7A, LAMP1, LAMP2, LAMTOR5, LGALS8, MAEL, MAP1LC3A, MAP1LC3B, MAP1LC3C, MAP3K7, MAPK14, MCL1, MCOLN1, MCOLN2, MCOLN3, MITF, MREG, MSTN, MTOR, NCOA4, NEDD4, NLRP3, NLRP6, NOTCH3, NUMB, PARK7, PARP1, PDCD1, PDE1C, PEBP1, PHLPP1, PKLR, PKM, PLEKHM1, PPARG, PPIA, PRKAA1, PROM1, PTGS2, PTPN11, RAB21, RAB5A, RAB7A, RB1CC1, RIPK1, RIPK3, RNF41, ROBO3, ROR2, RPS27A, RPS6KA3, RPTOR, SBF2, SCFD1, SEC22B, SERPINB3, SHC1, SHFL, SIGLEC15, SIRT1, SLC1A5, SLC2A12, SMCR8, SMPD1, SNAP23, SQSTM1, SRC, STK11, STK4, STUB1, STX5, STX6, TAB2, TAB3, TFEB, TGFBR2, TIFAB, TNF, TNK2, TP53, TRAF2, TRAF6, TRIM28, TSC1, TSC2, UBB, UBC, UBE2D1, UBE2D2, UBE2D3, UBE2E1, ULK1, ULK2, VAMP7, VAMP8, VCP, VHL, VPS11, VPS16, VPS18, VPS33A, VPS41, VPS4B, VTN, XRCC5, YAP1

Column: medi-103-e37314-s001.xlsx-intrinsic_apoptosis-id
Genes (492): AATF, ABCB1, ABCC1, ABL1, ACHE, ACIN1, ACTA2, ACTC1, ACTN2, ACVR1, ADA, AEN, AIFM1, AKT1, AKT2, AKT3, ALB, ALOX5, ANXA5, APAF1, API5, APP, AR, AREL1, ATF2, ATG5, ATM, ATP1A1, ATR, ATRAID, AVEN, BAD, BAG1, BAG3, BAG6, BAK1, BAX, BBC3, BCAP31, BCL10, BCL2, BCL2A1, BCL2L1, BCL2L10, BCL2L11, BCL2L13, BCL2L14, BCL2L2, BCL6, BCR, BDNF, BECN1, BFAR, BID, BIK, BIRC2, BIRC3, BIRC5, BIRC6, BIRC7, BMF, BMP4, BMP6, BNIP3, BNIP3L, BOK, BRAF, BRCA1, BRCA2, C1QBP, CAAP1, CADM3, CAPN2, CARD16, CARD8, CASP1, CASP10, CASP14, CASP2, CASP3, CASP4, CASP5, CASP6, CASP7, CASP8, CASP8AP2, CASP9, CAST, CAT, CAV1, CAV3, CBL, CBLIF, CCAR1, CCAR2, CCL2, CCNA2, CCNB1, CCND1, CD27, CD274, CD4, CD40, CD40LG, CD69, CDC25C, CDH1, CDK1, CDK11B, CDK2, CDK4, CDK5, CDK6, CDKN1A, CDKN1B, CDKN2A, CDKN3, CFLAR, CHEK1, CHEK2, CHUK, CIAPIN1, CLU, CRADD, CREB1, CREBBP, CSE1L, CSF2, CSNK2A1, CSNK2A2, CTLA4, CTNNB1, CTSB, CTSD, CUBN, CXCL12, CXCL8, CXCR4, CYCS, DAPK1, DAPK2, DAPK3, DAXX, DDIAS, DDIT3, DES, DFFA, DFFB, DIABLO, DMD, DNM1L, DSG2, DSP, DYNLL1, DYSF, E2F1, ECSCR, EGF, EGFR, EIF2AK2, EIF5A, ELAPOR1, ENDOG, EP300, EPO, ERBB2, ERBB3, ERN1, ESR1, ESR2, EZH2, F10, F11, F2, F3, F5, F8, F9, FADD, FAF1, FAS, FASLG, FASN, FGF2, FGFR1, FGFR2, FGFR3, FHIT, FLNC, FLT3, FOS, FOXO1, FOXO3, FOXP3, FUT2, GAPDH, GDAP1, GDF15, GDNF, GJA1, GORASP1, GSDMD, GSDME, GSK3B, GSN, GZMB, H2AX, HDAC1, HDAC9, HGF, HIF1A, HINT1, HIPK2, HMGB1, HMOX1, HRAS, HRK, HSP90AA1, HSP90AB1, HSPA1A, HSPA4, HSPA5, HSPB1, HSPD1, HTRA2, ICAM1, IER3, IER3IP1, IFI27, IFNA1, IFNG, IGF1, IGF1R, IGFBP3, IKBKB, IKBKG, IL10, IL13, IL15, IL1B, IL2, IL24, IL2RA, IL3, IL4, IL5, IL6, INS, IRF1, IRF3, IRS1, ITPR1, JAG1, JAK1, JAK2, JAK3, JUN, JUP, KAT5, KDR, KIT, KLHL9, KRAS, KRT18, LAMP2, LCK, LDB3, LGALS1, LGALS3, LIM2, LMNA, LMNB1, LRP2, MADD, MAP2K1, MAP2K4, MAP3K1, MAP3K5, MAP3K7, MAPK1, MAPK10, MAPK11, MAPK14, MAPK3, MAPK8, MAPK8IP1, MAPK9, MAPT, MCL1, MDM2, MDM4, MEF2A, MET, MFN2, MIP, MKI67, MLH1, MMP2, MMP9, MOAP1, MPZ, MT-CYB, MTOR, MYBPC3, MYC, MYH6, MYH7, MYL3, NAIP, NDRG1, NFE2L2, NFKB1, NFKBIA, NGF, NGFR, NKX2-5, NLRP1, NOL3, NOS2, NOS3, NOTCH1, NPM1, NQO1, NR3C1, NR4A1, NRAS, NTRK1, NUPR1, OPA1, OPTN, PAK2, PARP1, PAWR, PCNA, PCSK9, PDCD1, PDCD10, PDCD4, PDCD5, PDCD6, PDCD6IP, PEA15, PERP, PIDD1, PIK3CA, PIK3CG, PIK3R1, PIM1, PKP2, PLEKHF1, PLK1, PMAIP1, PML, PPARG, PPIA, PPM1D, PPP1R13B, PPP1R13L, PPP1R15A, PRF1, PRKCA, PRKCB, PRKCD, PRKCE, PRKCI, PRKD1, PRKN, PRPF8, PSEN1, PTEN, PTGS2, PTK2, PTPA, PTPMT1, PTPN11, PTPN13, PYCARD, RAC1, RAF1, RARA, RASGRP1, RB1, RELA, RET, RIPK1, RIPK2, RIPK3, RNASEL, RNF7, RPS3, RPS6KB1, S100A9, SCN5A, SEPTIN4, SFN, SH3KBP1, SHC1, SIRT1, SIVA1, SLC25A4, SMPD1, SNCA, SOCS3, SOD1, SOD2, SOS1, SP1, SPHK1, SPP1, SQSTM1, SRC, SREBF1, STAT1, STAT3, STAT5A, STIM1, STK11, STK17B, STK24, STK3, STK4, STYXL1, SUMO1, SYVN1, TAF6, TAFAZZIN, TCN1, TCN2, TERT, TET2, TGFB1, TGM2, TIA1, TIMP1, TLR2, TLR3, TLR4, TMBIM6, TMEM43, TNF, TNFAIP3, TNFRSF10A, TNFRSF10B, TNFRSF10C, TNFRSF10D, TNFRSF11B, TNFRSF12A, TNFRSF1A, TNFRSF1B, TNFRSF21, TNFRSF25, TNFSF10, TNFSF11, TNFSF12, TNFSF13B, TNNI3, TNNT2, TOP1, TP53, TP53AIP1, TP53BP2, TP63, TP73, TPM1, TRADD, TRAF1, TRAF2, TRAF3, TRAF6, TRIAP1, TSC2, TTN, TXN, UACA, VCP, VDAC1, VEGFA, VHL, VIM, VWF, WWOX, XAF1, XBP1, XIAP, YAP1, YWHAB, YWHAE, YWHAG, YWHAH, YWHAQ, YWHAZ, YY1

Column: medi-103-e37314-s001.xlsx-immunogenic_cell_death-id
Genes (494): ABCB1, ABCC1, ABCG2, ABL1, ACE, ADA, ADAM10, AFP, AGER, AHR, AKT1, ALB, ALCAM, ALK, ALPP, ANK2, ANPEP, ANTXR2, ANXA1, ANXA2, ANXA5, APC, APOB, APP, AREG, ARID1A, ATM, ATR, ATRX, AURKA, B2M, BAD, BAK1, BAP1, BAX, BCAP31, BCL2, BCL2L1, BCL6, BCR, BECN1, BGLAP, BID, BIRC2, BIRC3, BIRC5, BMI1, BMP2, BMP4, BMP6, BRAF, BRCA1, BRCA2, BRD4, BSG, BTK, C11orf65, C3, CA9, CACNA1A, CALCA, CALM1, CALM2, CALM3, CALR, CASP1, CASP3, CASP6, CASP7, CASP8, CASP9, CAT, CAV1, CCL2, CCL3, CCL5, CCND1, CCND2, CCR5, CCR6, CCR7, CD14, CD19, CD2, CD209, CD22, CD247, CD27, CD274, CD28, CD33, CD34, CD36, CD38, CD3E, CD4, CD40, CD40LG, CD44, CD46, CD47, CD55, CD59, CD68, CD69, CD70, CD79A, CD79B, CD80, CD81, CD86, CD8A, CD99, CDH1, CDK1, CDK4, CDK6, CDKN1A, CDKN2A, CDKN3, CEACAM1, CEACAM3, CEACAM5, CEACAM6, CEP85L, CFLAR, CHAT, CHGA, CIITA, CLU, COL2A1, CP, CR1, CR2, CREB1, CREBBP, CSF1, CSF1R, CSF2, CSF3, CTLA4, CTNNA1, CTNNB1, CTSD, CXADR, CXCL10, CXCL12, CXCL8, CXCR3, CXCR4, CYCS, CYP1A1, CYP2A6, DDX3X, DNMT3A, DPP4, DSE, E2F1, EGF, EGFR, EGR1, EIF2AK3, ELANE, ELN, ENG, ENO2, EPAS1, EPCAM, EPHA2, EPO, ERBB2, ERBB3, ERBB4, ETS1, F2, F3, F5, FANCD2, FAS, FASLG, FBXW7, FCGR2B, FCGR3A, FGF1, FGF2, FGFR1, FGFR2, FGFR3, FGFR4, FH, FHIT, FLT3, FN1, FOS, FOXP3, FUS, FYN, G6PD, GAPDH, GATA2, GATA4, GBA1, GFAP, GLB1, GNAS, GPC3, GRN, GRP, GSK3B, GZMB, H2AX, HAVCR2, HBG1, HDAC9, HFE, HGF, HIF1A, HLA-A, HLA-B, HLA-C, HLA-DPB1, HLA-DQB1, HLA-DRB1, HLA-G, HMGB1, HMOX1, HRAS, HSP90AA1, HSPA4, HSPA5, HSPA8, HSPB1, HSPD1, HSPG2, ICAM1, ICOS, ICOSLG, IDH1, IDO1, IFNA1, IFNB1, IFNG, IGF1, IGF1R, IGH, IL10, IL11, IL12B, IL13, IL15, IL17A, IL18, IL1A, IL1B, IL2, IL21, IL2RA, IL2RB, IL3, IL4, IL4R, IL5, IL6, IL6ST, IL7, ING1, INS, IRF1, IRF4, ITGA2, ITGA2B, ITGA4, ITGA6, ITGAL, ITGAM, ITGAV, ITGB1, ITGB2, ITGB3, ITGB4, JAK1, JAK2, JUN, KCNH2, KDR, KIR2DL1, KIR2DL3, KIT, KITLG, KLF4, KLRK1, KRAS, KRT19, KRT8, LEP, LEPR, LGALS1, LHCGR, LIG4, LMNA, LTA, MAP2, MAPK1, MAPK14, MAPK3, MAPK8, MAPT, MBP, MCL1, MDM2, MIF, MITF, MKI67, MLH1, MME, MMP1, MMP14, MMP2, MMP3, MMP9, MPL, MPO, MS4A1, MSH6, MSN, MTOR, MUC1, MUC4, MYC, MYCN, MYD88, MYH9, MYL2, MYLK, NANOG, NCAM1, NECTIN1, NEDD9, NES, NEUROD1, NFATC1, NFATC2, NFE2L2, NFKB1, NFKBIA, NGF, NGFR, NLRP3, NOS2, NOTCH2, NPM1, NR3C1, NRAS, NRG1, NT5E, NTRK1, NTRK2, NTRK3, NUMA1, P2RX7, PARD3, PARK7, PARP1, PCNA, PDCD1, PDCD1LG2, PDGFB, PDGFRA, PDPN, PDX1, PIK3CA, PIK3R1, PLA2G6, PLAT, PLAU, PLAUR, PMS2, PNP, POLE, POU5F1, PPARG, PRF1, PRKCA, PRKCB, PRKDC, PROM1, PSAP, PSCA, PTCH1, PTEN, PTGS2, PTHLH, PTPN11, PTPN22, PVR, RAC1, RB1, RELA, RET, RHD, RIPK1, RIPK3, ROS1, RPS27A, S100B, SCN4A, SCN5A, SELE, SELL, SELP, SEMA3A, SERPINA3, SERPINE1, SHC1, SLC4A1, SMARCA4, SMN1, SNCA, SOD1, SOD2, SOX2, SOX9, SP1, SPP1, SRC, SST, STAT1, STAT3, STAT5A, STK11, SYK, TBK1, TCL1A, TERT, TET2, TF, TFRC, TGFA, TGFB1, TGFB2, TGFBR2, TGM2, TH, THBD, THBS1, THPO, THY1, TIMP1, TJP1, TLR2, TLR3, TLR4, TLR7, TLX1, TNF, TNFRSF10A, TNFRSF10B, TNFRSF10C, TNFRSF10D, TNFRSF11A, TNFRSF1A, TNFRSF1B, TNFRSF8, TNFSF10, TNFSF11, TNFSF13B, TOP2A, TP53, TP63, TP73, TRA, TRAF6, TRB, TRD, TRG, TSC1, TSC2, TTN, TTR, TXN, TYR, VCAM1, VCP, VDR, VEGFA, VHL, VIM, VIP, VTCN1, VWF, WT1, XIAP, XRCC5, XRCC6

Column: medi-103-e37314-s001.xlsx-ferroptosis-id
Genes (255): ABCC1, ACADSB, ACO1, ACOT1, ACSL3, ACVR1B, AEBP2, AGPS, ALB, ALDH3A2, ALOX12B, ALOX15B, ALOXE3, AMN, ANGPTL7, ANO6, AQP3, AQP5, AQP8, ARRDC3, ASNS, ATF2, ATG13, ATG16L1, ATG3, ATG4D, ATG7, ATM, ATP6V1G2, AURKA, BACH1, BCAT2, BID, BMAL1, BNIP3, BRD2, BRD3, BRDT, BRPF1, CA9, CAPG, CARS1, CAV1, CD44, CD82, CDCA3, CDH1, CDKN2A, CDO1, CEBPG, CHMP5, CHMP6, CHP1, CISD1, CISD2, CS, CXCL2, CYB5R1, CYBB, CYP4F8, DAZAP1, DCAF7, DDIT3, DDIT4, DECR1, DNAJB6, DPP4, DRD4, DRD5, DUOX1, DUOX2, DUSP1, EGFR, EGLN2, EIF2AK4, ELOVL5, EMC2, ENPP2, EPAS1, FADS1, FADS2, FANCD2, FAR1, FBXW7, FH, FLT3, FNDC5, FXN, FZD7, G6PD, GABARAPL1, GABARAPL2, GABPB1, GCH1, GDF15, GPAT4, GPT2, GPX2, GRIA3, GSK3B, HAMP, HAVCR1, HBA1, HCAR1, HELLS, HERPUD1, HIC1, HILPDA, HNF4A, HRAS, HSD17B11, IDH1, IFNG, IL1B, IL33, INTS2, ISCU, JDP2, JUN, KLHL24, KRAS, LAMP2, LCE2C, LIG3, LONP1, LPIN1, LRRFIP1, LURAP1L, LYRM1, MAFG, MAP1LC3A, MAP3K11, MAP3K5, MAPK8, MAPK9, MIOX, MLLT1, MMD, MMP13, MT1G, MT3, MTCH1, MTDH, MTOR, MUC1, MYB, NCF2, NEDD4L, NF2, NFS1, NGB, NNMT, NOS2, NOX1, NOX3, NOX5, NQO1, NR1D1, NR1D2, NR4A1, NRAS, NT5DC2, OSBPL9, OTUB1, OXSR1, P4HB, PANX1, PARK7, PCK2, PEBP1, PEX10, PEX12, PEX2, PEX3, PEX6, PGD, PHF21A, PHKG2, PIR, PLA2G6, PLIN2, PLIN4, PML, POM121L12, POR, PRDX1, PRDX6, PRKAA1, PRKAA2, PROM2, PSAT1, PTEN, PTGS2, RB1, RELA, RGS4, RIPK1, RPTOR, SAT1, SCP2, SELENOI, SELENOS, SETD1B, SIRT3, SLC16A1, SLC1A4, SLC2A1, SLC2A12, SLC2A14, SLC2A3, SLC2A6, SLC2A8, SLC39A14, SLC7A5, SMAD7, SNX4, SOCS1, SP1, SRC, SREBF1, SREBF2, SRXN1, STEAP3, STK11, STMN1, SUV39H1, TBK1, TFAP2C, TFR2, TGFBR1, TIMM9, TLR4, TMBIM4, TNFAIP3, TP63, TRIB3, TSC22D3, TTPA, TUBE1, TXNIP, TXNRD1, UBC, ULK1, ULK2, USP7, VEGFA, VLDLR, WIPI1, WIPI2, XBP1, YWHAE, YY1AP1, ZFP36, ZFP69B, ZNF419

Column: medi-103-e37314-s001.xlsx-extrinsic_apoptosis-id
Genes (488): ABCB1, ABCC1, ABL1, ACE, ACHE, ACIN1, AGER, AIFM1, AKT1, ALB, ALOX5, ANXA1, ANXA5, APAF1, APEX1, APP, AR, ARFGEF2, ATG14, ATG5, ATM, ATR, AVEN, BAD, BAG3, BAG6, BAK1, BAX, BBC3, BCAP31, BCL10, BCL2, BCL2A1, BCL2L1, BCL2L10, BCL2L11, BCL2L12, BCL2L14, BCL2L15, BCL2L2, BCL2L2-PABPN1, BDNF, BECN1, BEX3, BFAR, BID, BIK, BIRC2, BIRC3, BIRC5, BIRC6, BIRC7, BMP2, BMP4, BMP6, BNIP3, BOK, BRAF, BRCA1, C1QBP, CAPN1, CASP1, CASP10, CASP12, CASP14, CASP2, CASP3, CASP4, CASP5, CASP6, CASP7, CASP8, CASP8AP2, CASP9, CAT, CAV1, CBL, CCAR1, CCL2, CCL3, CCL5, CCNA2, CCNB1, CCND1, CCND3, CCR5, CCR6, CD27, CD274, CD36, CD4, CD40, CD40LG, CD69, CD80, CD8A, CDC25C, CDH1, CDK1, CDK2, CDK4, CDK5, CDK6, CDKN1A, CDKN1B, CDKN2A, CFLAR, CHEK1, CHEK2, CHUK, CLU, CRADD, CREB1, CREBBP, CRP, CSF2, CSF3, CTLA4, CTNNB1, CXCL12, CXCL2, CXCL5, CXCL8, CXCR3, CXCR4, CYCS, CYLD, DAB2IP, DAPK1, DAPK2, DAPK3, DAXX, DDIT3, DDX3X, DEDD, DEDD2, DFFA, DFFB, DIABLO, DNAJA3, DNASE1L3, DNM1L, DUSP19, E2F1, EDN1, EGF, EGFR, EGR1, EIF2AK3, EIF2S1, ELANE, ENDOG, EP300, EPO, ERBB2, ERBB3, ESR1, ESR2, EZH2, F10, F2, F2R, F3, F5, F7, F9, FADD, FAF1, FAIM, FAIM2, FANCD2, FAS, FASLG, FASN, FCER2, FCMR, FGF2, FGFR1, FGFR2, FGFR3, FLT3, FN1, FOS, FOXO1, FOXO3, FOXP3, G0S2, GADD45A, GADD45B, GAPDH, GCG, GDF15, GDNF, GSK3A, GSK3B, GSN, GSTP1, GZMB, H2AX, HDAC9, HGF, HIF1A, HIPK2, HLA-DRB1, HMGB1, HMGCR, HMOX1, HP, HRAS, HSP90AA1, HSP90AB1, HSPA1A, HSPA4, HSPA5, HSPA8, HSPB1, HTRA2, HTT, IAPP, ICAM1, IER3, IFI27, IFI6, IFIH1, IFNA1, IFNB1, IFNG, IGF1, IGF1R, IGF2, IGFBP3, IKBKB, IL10, IL13, IL15, IL17A, IL18, IL1A, IL1B, IL2, IL24, IL2RA, IL3, IL4, IL4R, IL5, IL6, IL7, IL9, INS, IRF1, IRF3, IRS1, ITGAL, ITGAM, ITGAV, ITGB1, ITK, ITPR1, JAK1, JAK2, JUN, KAT5, KIT, KITLG, KRAS, KRT18, LCK, LCN2, LEP, LGALS3, LMNA, LTBR, LYN, MADD, MALT1, MAP2K1, MAP2K4, MAP3K14, MAP3K5, MAP3K7, MAPK1, MAPK10, MAPK14, MAPK3, MAPK8, MAPK9, MAPT, MCL1, MDM2, MEF2A, MET, MKI67, MLKL, MMP2, MMP9, MOAP1, MPO, MTOR, MYC, MYCN, MYH6, NDUFS4, NFE2L2, NFKB1, NFKB2, NFKBIA, NGF, NGFR, NLRP1, NLRP3, NOL3, NOS1, NOS2, NOS3, NOTCH1, NOX4, NPM1, NR3C1, NR4A1, NRAS, NRG1, NRP1, NTRK1, NTRK2, NUMA1, ODC1, OLR1, P2RX7, PAK1, PAK2, PARP1, PAWR, PCNA, PCSK9, PDCD1, PDPK1, PEA15, PERP, PHLPP1, PI3, PIDD1, PIK3C2A, PIK3CA, PIK3CG, PIK3R1, PIM1, PLAUR, PLG, PLK1, PMAIP1, PML, PPARA, PPARG, PPP1R13B, PRDX2, PRF1, PRKAA1, PRKCA, PRKCD, PRKCI, PRKCQ, PRKCZ, PRKDC, PRKN, PRNP, PROC, PRPF8, PSEN1, PTEN, PTGS2, PTK2, PTK2B, PTPA, PTPN11, PTPN13, PTPRC, PYCARD, RAC1, RAF1, RARA, RB1, RB1CC1, RELA, RET, RFFL, RHOA, RIPK1, RIPK3, RNF34, ROCK1, RPS6KB1, S100A9, SELL, SERPINC1, SERPINE1, SET, SFPQ, SFRP1, SFRP2, SFTPD, SHC1, SIAH1, SIRT1, SIVA1, SKP2, SMAD2, SMAD7, SMPD1, SMPD2, SOCS3, SOD1, SOD2, SP1, SPP1, SPTAN1, SQSTM1, SRC, STAT1, STAT3, STAT5B, STAT6, STK11, STK3, STK4, SUMO1, SYK, TERT, TET2, TFPI, TGFA, TGFB1, TGFBR1, THBS1, TIMP1, TIMP3, TLR2, TLR3, TLR4, TMBIM1, TMBIM4, TNF, TNFAIP3, TNFRSF10A, TNFRSF10B, TNFRSF10C, TNFRSF10D, TNFRSF11B, TNFRSF12A, TNFRSF1A, TNFRSF1B, TNFRSF21, TNFRSF25, TNFRSF8, TNFSF10, TNFSF11, TNFSF12, TNFSF13B, TNNI3, TOP1, TP53, TP63, TP73, TRADD, TRAF1, TRAF2, TRAF5, TRIAP1, TXN, ULK1, UNC5A, UNC5B, VCAM1, VDAC1, VEGFA, VHL, VIM, WWOX, XBP1, XIAP, YAP1, YWHAB, YWHAE, YWHAG, YWHAH, YWHAQ, YWHAZ, ZC3H12A

Column: medi-103-e37314-s001.xlsx-Entotic_cell_death-id
Genes (18): ATG5, BECN1, CDC42, CDH1, CYBB, DIAPH1, EZR, GZMB, LPAR2, MAP1LC3A, MRTFA, MTOR, RHOA, RNF146, RUBCN, TNFSF10, TP53, UVRAG

Column: medi-103-e37314-s001.xlsx-cuproptosis-id
Genes (17): ATP7A, ATP7B, CDKN2A, DBT, DLAT, DLD, DLST, FDX1, GCSH, GLS, LIAS, LIPT1, MTF1, PDHA1, PDHB, SLC25A3, SLC31A1

Column: medi-103-e37314-s001.xlsx-autophagy-id
Genes (221): AMBRA1, APOL1, ARNT, ARSA, ARSB, ATF4, ATF6, ATG10, ATG101, ATG12, ATG13, ATG14, ATG16L1, ATG16L2, ATG2A, ATG2B, ATG3, ATG4A, ATG4B, ATG4C, ATG4D, ATG5, ATG7, ATG9A, ATG9B, ATIC, BAG1, BAG3, BAK1, BAX, BCL2, BCL2L1, BECN1, BID, BIRC5, BIRC6, BNIP1, BNIP3, BNIP3L, CALCOCO2, CAMKK2, CANX, CAPN1, CAPN10, CAPN2, CAPNS1, CASP1, CASP3, CASP4, CASP8, CCL2, CCR2, CD46, CDKN1A, CDKN1B, CDKN2A, CFLAR, CHMP2B, CHMP4B, CLN3, CTSB, CTSD, CTSL, CX3CL1, CXCR4, DAPK1, DAPK2, DDIT3, DIRAS3, DLC1, DNAJB1, DNAJB9, DRAM1, EDEM1, EEF2, EEF2K, EGFR, EIF2AK2, EIF2AK3, EIF2S1, EIF4EBP1, EIF4G1, ERBB2, ERN1, ERO1A, FADD, FAS, FKBP1A, FKBP1B, FOS, FOXO1, FOXO3, GAA, GABARAP, GABARAPL1, GABARAPL2, GAPDH, GNAI3, GOPC, GRID1, GRID2, HDAC1, HDAC6, HGS, HIF1A, HSP90AB1, HSPA5, HSPA8, HSPB8, IFNG, IKBKB, IKBKE, IL24, IRGM, ITGA3, ITGA6, ITGB1, ITGB4, ITPR1, KIF5B, KLHL24, LAMP1, LAMP2, MAP1LC3A, MAP1LC3B, MAP1LC3C, MAP2K7, MAPK1, MAPK3, MAPK8, MAPK8IP1, MAPK9, MBTPS2, MLST8, MTMR14, MTOR, MYC, NAF1, NAMPT, NBR1, NCKAP1, NFE2L2, NFKB1, NKX2-3, NLRC4, NPC1, NRG1, NRG2, NRG3, P4HB, PARP1, PEA15, PELP1, PEX14, PEX3, PIK3C3, PIK3R4, PINK1, PPP1R15A, PRKAB1, PRKAR1A, PRKCD, PRKCQ, PRKN, PTEN, PTK6, RAB11A, RAB1A, RAB24, RAB33B, RAB5A, RAB7A, RAC1, RACK1, RAF1, RB1, RB1CC1, RELA, RGS19, RHEB, RPS6KB1, RPTOR, RUBCN, SAR1A, SERPINA1, SESN2, SH3GLB1, SIRT1, SIRT2, SPHK1, SPNS1, SQSTM1, ST13, STK11, SUPT20H, TBK1, TM9SF1, TMEM74, TNFSF10, TP53, TP53INP2, TP63, TP73, TSC1, TSC2, TUSC1, ULK1, ULK2, ULK3, USP10, UVRAG, VAMP3, VAMP7, VEGFA, VMP1, WDFY3, WDR45, WDR45B, WIPI1, WIPI2, ZFYVE1

Column: medi-103-e37314-s001.xlsx-Apoptosis_like_morphology-id
Genes (143): ADIPOQ, ADRB3, AIFM1, ANKRD36B, ANXA1, ANXA5, APAF1, APOL1, APP, AR, ATOH1, ATP12A, ATRIP, BAD, BAK1, BAX, BCL2, BCL2L1, BCL2L10, BCL2L11, BCL2L2, BECN1, BIK, BIRC5, CAPN1, CASP1, CASP2, CASP3, CASP6, CASP7, CASP9, CAT, CAV1, CCND1, CD4, CD40, CD44, CD47, CDKN1A, CHP1, CUL3, CYCS, DNAH8, DNASE1, DYNC1I2, EDN1, EDNRB, EGFR, ENDOG, EPO, ETS1, F2R, FAM111A, FAS, FDFT1, FDPS, GADD45A, GLI1, GPR87, GSN, GZMA, H1-1, H2BC21, H3C15, HERPUD1, HTRA2, IDO1, IL3, JAK2, JAK3, JUN, LALBA, LEP, LINGO1, LTF, MAP3K1, MAPK1, MAPK13, MAPK14, MAPK8, MCL1, MDM2, MIOX, MKI67, MYC, NDE1, NME1, NOS1, NOS2, NOS3, PARP1, PDE5A, PDGFD, PLA2G4A, PLAAT4, PPP3R2, PRDX4, PRDX5, PRDX6, PRKCA, PRKCD, PRKCE, PSIP1, PTCH1, RAF1, RASSF1, REN, RPS5, RUNX3, SALL4, SERPINB9, SIRT1, SIRT2, SIRT3, SLC6A3, SNCA, SQLE, STAT5A, STK17B, TDRD3, TERF1, TERT, TFPT, TGM1, THBS1, TLR3, TNF, TNFRSF10A, TNFRSF10B, TNFSF10, TOP3B, TP53, TP73, TREX1, TUBA1B, TUBA4A, TUBB, UBE3C, USP9X, VDAC1, VIM, WNK3, XDH

Column: medi-103-e37314-s001.xlsx-anoikis-id
Genes (27): AKT1, BCL2, BRMS1, CAV1, CEACAM5, CEACAM6, CHEK2, CRYBA1, DAPK2, E2F1, IKBKG, ITGA5, ITGB1, MAP3K7, MCL1, MTOR, NOTCH1, NTRK2, PDK4, PIK3CA, PTK2, PTRH2, SNAI2, SRC, STK11, TLE1, TSC2
